Paper: PMC7367888
Gene lists read by software from the paper's tables and supplementary files (Rummagene). Names were converted to human gene symbols, whatever the organism studied; row order is not kept.

Column: 41398_2020_914_MOESM2_ESM.xls-Table_S4-Upstream_IPA_analysis_amygdala_vehicle_Brd1_vs_vehicle_wildtype_for_DEGs_p_0_01_CNS_only
Caption: with reduced expression of Brd1 (Brd1+/− mice) recapitulate cardinal features relating to schizophrenia35–38 (Table **S1**)  Supplementary Tables
Genes (64): CNTF IL10 PRKACA TRPC3 FGF2 CXCL12 IL1R1 EGF FOXO3 CEBPD DHH TP53 MECP2 RPL19 POU2F1 SRF EDN3 DTNA WIF1 ADRB3 DMD MAPK3 SNTA1 TCF7L2 MEF2C F2 ASCL2 TSC2 CREM DTX1 NPPA TGFBR2 ERBB4 AHR SLC17A6 TAAR1 VEGFD KISS1R HELLS NFAT5 ADCYAP1R1 FOS POU2F2 TGFB1 RB1CC1 RYBP ADRB1 PDGFA STAT2 CREB1 EIF2AK2 CREBBP NFKB1 MAPK1 ADORA2A CAT LIF MEF2D SOD1 C1QL1 CXCR4 STAT1 DRD3 RELA

Column: 41398_2020_914_MOESM2_ESM.xls-Table_S8-Unnamed_4
Caption: with reduced expression of Brd1 (Brd1+/− mice) recapitulate cardinal features relating to schizophrenia35–38 (Table **S1**)  Supplementary Tables
Genes (24): TOP2A ASPH PRLR ADAT3 DRD2 CELA1 ZNF420 PLB1 HRH1 TTR MST1R CCNE2 SIX3 CASP7 LRP8 NLRC3 DUSP23 PLAT PDHA1 SLC39A14 EPHA3 MOCOS PABPN1 WIF1

Column: 41398_2020_914_MOESM2_ESM.xls-Table_S12-Upstream_IPA_analysis_Cpu_Brd1_vehicle_vs_wildtype_vehicle_for_DEGs_p_0_01_CNS_only
Caption: with reduced expression of Brd1 (Brd1+/− mice) recapitulate cardinal features relating to schizophrenia35–38 (Table **S1**)  Supplementary Tables
Genes (70): DTX1 ATN1 TLX3 PRKCZ MECP2 ALOX5 PLAT CNTF PSEN1 C1QL1 IKBKE CREB1 ID1 LEP MAPK7 OXT MAPT MKNK1 SNCA HCRT CNR1 CDK5R2 EOMES PLD2 NPAS4 ADCYAP1 MEF2D SOD1 IL6R APOE PRKCE MAPK8IP2 NRTN VGF PRNP HDAC4 TSC2 ITPR1 SLC6A2 FEV ADIPOQ IL6 APP OGT SST SLC16A2 RARB REST EIF2AK2 RAB3B RTN4 KMT2A SERPINE2 CTNNB1 FOS MAPK8IP1 HTT GABRG2 FGF2 INS DPP10 DGCR8 CYP19A1 NPY1R ADORA2A KCNIP1 PTF1A NTRK2 BDNF KMT2D
